Paper: PMC9238057
Source: Rummagene, which extracts columns of genes from supplementary tables. Genes are given as human symbols even where the study used another organism, and not in the table's order.

Column: mmc2.xlsx-Proteome-Feature
Caption: in Filbin et al.39 (r = 0.40, p < 0.0001, Pearson, -log-adjusted p value; **Data S1**)  Data S1. Bootstrap-selected features, related to Figures 3, 4 and S7–S11, comparison of severity correlation of plasma proteome features with Filbin et al.39 dataset, related to Figure S6, and results of GAM model, related to Figure S12
Genes (778): ACAN, ACE2, ACP5, ACP6, ACTN4, ADA, ADA2, ADAM22, ADAM23, ADAMTS13, ADAMTS15, ADAMTS16, ADAMTS8, ADCYAP1R1, ADGRG1, ADGRG2, ADM, AFP, AGR2, AGR3, AGRN, AGRP, AHSP, AKR1B1, AKR1C4, ALCAM, ALDH3A1, ALPP, AMBN, AMFR, AMIGO2, AMN, AMY2A, AMY2B, ANG, ANGPT2, ANGPTL2, ANGPTL3, ANGPTL4, ANGPTL7, ANKRD54, ANPEP, ANXA10, ANXA5, AOC1, AOC3, APBB1IP, APLP1, APOM, APRT, ARG1, ARNT, ARSA, ARTN, ATP6AP2, ATP6V1D, AZU1, B4GALT1, B4GAT1, BAIAP2, BAMBI, BCL2L11, BCR, BGN, BLMH, BLVRB, BMP4, BPIFB1, BSG, BST1, BST2, BTN3A2, C1QA, C1QTNF1, C2, C4BPB, CA1, CA11, CA12, CA4, CA6, CA9, CALB2, CALCA, CAMKK1, CANT1, CAPG, CBLIF, CBLN4, CCDC80, CCL11, CCL13, CCL15, CCL16, CCL17, CCL18, CCL19, CCL2, CCL21, CCL22, CCL24, CCL25, CCL26, CCL27, CCL28, CCL7, CCL8, CCN1, CCN4, CCS, CD109, CD164, CD177, CD1C, CD200R1, CD209, CD22, CD274, CD276, CD28, CD300LF, CD33, CD34, CD38, CD5, CD6, CD74, CD8A, CDCP1, CDH15, CDH17, CDH2, CDH3, CDH5, CDH6, CDHR1, CDHR2, CDHR5, CDNF, CDSN, CEACAM21, CEACAM5, CEBPB, CELA3A, CEP164, CES1, CES2, CES3, CFC1, CGA, CHEK2, CHGB, CHI3L1, CHL1, CHRDL2, CKAP4, CLC, CLEC10A, CLEC1A, CLEC4A, CLEC4C, CLEC4G, CLEC6A, CLMP, CLPP, CLPS, CLSPN, CLSTN2, CLUL1, CNDP1, CNPY2, CNTN1, CNTN3, CNTN4, CNTN5, CNTNAP2, COL18A1, COL1A1, COL4A1, COL6A3, COL9A1, COMP, COPE, CPA1, CPA2, CPPED1, CPVL, CPXM1, CR2, CREG1, CRELD2, CRH, CRHBP, CRHR1, CRIP2, CRIPTO, CRISP2, CRLF1, CRNN, CRTAC1, CRTAM, CSF2RA, CSF3, CST5, CST6, CST7, CSTB, CTRC, CTSB, CTSD, CTSF, CTSH, CTSL, CTSS, CTSV, CX3CL1, CXCL10, CXCL11, CXCL13, CXCL14, CXCL16, CXCL5, CXCL8, CXCL9, DCBLD2, DCN, DCTPP1, DDAH1, DDC, DDR1, DGKZ, DKK1, DKK3, DKKL1, DLK1, DNER, DPEP1, DPEP2, DPP4, DPP6, DPT, DSC2, DSG3, DSG4, DUOX2, ECE1, EDAR, EDIL3, EGFL7, EGFR, EGLN1, EIF5A, ENAH, ENG, ENPP2, ENPP5, ENPP7, ENTPD2, ENTPD5, ENTPD6, EPCAM, EPHA1, EPHA10, EPHB4, EPHX2, EPO, EPS8L2, ERBB3, ERBB4, ERP44, EZR, F3, F9, FABP1, FABP2, FABP4, FABP6, FABP9, FAP, FAS, FASLG, FCAR, FCER2, FCGR2A, FCGR2B, FCGR3B, FCN2, FCRL1, FCRL3, FCRLB, FGF19, FGF2, FGF21, FGF23, FGFBP1, FKBP1B, FKBP7, FLT3, FLT3LG, FLT4, FOLR1, FOSB, FRZB, FST, FUCA1, FUT8, FXYD5, GALNT10, GALNT2, GALNT3, GALNT7, GBP4, GCG, GCNT1, GDF15, GDF2, GDNF, GFAP, GFOD2, GFRA1, GFRA2, GGA1, GGH, GGT1, GGT5, GH1, GH2, GHRHR, GLT8D2, GMPR, GNLY, GOLM2, GP2, GPA33, GPC1, GSTA3, GZMA, GZMB, GZMH, HAO1, HAVCR1, HBQ1, HDGF, HEBP1, HGF, HK2, HMBS, HMOX1, HPGDS, HS3ST3B1, HS6ST1, HSD11B1, HSP90B1, HSPB6, HYAL1, ICAM1, ICAM3, ICAM4, IDS, IDUA, IFNG, IFNGR1, IFNGR2, IFNL1, IFNLR1, IGFBP3, IGFBP6, IKZF2, IL10, IL10RA, IL11, IL12B, IL12RB1, IL13, IL15, IL15RA, IL16, IL17A, IL17C, IL17F, IL17RA, IL17RB, IL18, IL18R1, IL18RAP, IL19, IL1A, IL1B, IL1R2, IL1RAP, IL1RN, IL2, IL20, IL20RA, IL22RA1, IL24, IL2RA, IL2RB, IL32, IL33, IL34, IL3RA, IL4, IL4R, IL5, IL6, IL7R, INHBC, IPCEF1, ISLR2, ITGA11, ITGAM, ITGAV, ITGB1BP1, ITGB1BP2, ITGB2, ITGB6, ITGB7, ITIH3, ITM2A, IVD, JCHAIN, KAZALD1, KCNIP4, KDR, KEL, KIR2DL3, KIR3DL1, KIRREL2, KIT, KITLG, KLB, KLK1, KLK10, KLK11, KLK12, KLK14, KLK4, KLK6, KLK8, KLRD1, KRT14, KRT5, KYNU, L1CAM, LAG3, LAIR2, LAMA4, LAMP3, LDLR, LEP, LEPR, LGALS1, LGALS3, LGALS4, LGALS9, LGMN, LHB, LHPP, LILRA2, LILRB1, LILRB2, LILRB5, LPL, LPO, LRIG1, LRP1, LRPAP1, LRRC25, LRRN1, LSM1, LTA, LTA4H, LTBP3, LTBR, LTO1, LY6D, LY75, LY9, LY96, LYN, LYPD1, LYPD3, LYPD8, MAGED1, MAPT, MARCO, MASP1, MATN3, MCAM, MDGA1, MDK, MEGF10, MEGF9, MEPE, MERTK, MET, METAP1, MFAP3, MFAP5, MFGE8, MIA, MLN, MME, MMP1, MMP10, MMP12, MMP13, MMP3, MMP7, MMP8, MMP9, MPO, MSLN, MSR1, MUC13, MUC16, MVK, MYOC, MZB1, NAAA, NAMPT, NCAM1, NCAM2, NCAN, NCLN, NCS1, NDRG1, NEFL, NELL1, NELL2, NFASC, NFATC3, NGF, NID1, NINJ1, NME3, NOMO1, NOS1, NOS3, NOTCH3, NPTN, NPTX1, NPTXR, NPY, NRP1, NRP2, NRTN, NTRK2, NTRK3, NXPH1, OBP2B, ODAM, OGN, OLR1, OMD, OMG, OPTC, OSM, OXT, PADI2, PAG1, PAM, PAPPA, PARP1, PBLD, PCDH1, PCOLCE, PCSK9, PDCD1, PDCD1LG2, PDGFC, PDGFRA, PDGFRB, PEAR1, PGF, PHOSPHO1, PI3, PILRB, PKLR, PLA2G10, PLA2G15, PLA2G1B, PLA2G2A, PLA2G7, PLAUR, PLIN1, PLXDC1, PLXNB2, PM20D1, PNLIPRP2, PODXL, PODXL2, PON2, PON3, PPM1A, PPY, PRCP, PRDX6, PRELP, PRKAR1A, PRL, PROK1, PRSS27, PRSS8, PRTN3, PSG1, PSIP1, PSMA1, PSPN, PTEN, PTH1R, PTK7, PTN, PTPRF, PTPRS, PVALB, PXN, QPCT, RABEPK, RABGAP1L, RANGAP1, RARRES1, RARRES2, RASA1, RASSF2, RBKS, RBP2, RBP5, RCOR1, REG3A, REG4, REN, RET, RETN, RGMA, RGS8, RIGI, RNASE3, RNASET2, ROBO1, RRM2, RSPO3, RTBDN, RTN4R, S100A12, S100A16, SCARB2, SCG2, SCGB1A1, SCGN, SCLY, SCP2, SDC1, SELE, SELPLG, SERPINA11, SERPINA12, SERPINA9, SERPINE1, SEZ6L, SEZ6L2, SFRP1, SFTPA1, SFTPA2, SFTPD, SHMT1, SIGLEC15, SIGLEC5, SIGLEC6, SIGLEC9, SIRPA, SIRT5, SIT1, SKAP1, SLAMF1, SLAMF8, SLC16A1, SLC39A14, SLC39A5, SLITRK2, SLITRK6, SMAD5, SMOC1, SMOC2, SMPD1, SMPDL3A, SNCG, SOST, SPARC, SPARCL1, SPINK5, SPINK6, SPINT1, SPOCK1, SPON2, SRP14, SSC4D, SSC5D, ST3GAL1, ST6GAL1, STC1, STC2, SUSD1, TACSTD2, TANK, TCL1A, TCL1B, TEK, TFF2, TFF3, TFPI2, TFRC, TGM2, THBS4, THOP1, THPO, TIE1, TIGAR, TIMD4, TIMP3, TINAGL1, TLR3, TMPRSS5, TNC, TNF, TNFRSF10A, TNFRSF10B, TNFRSF10C, TNFRSF11A, TNFRSF12A, TNFRSF4, TNFRSF6B, TNFRSF8, TNFSF10, TNFSF12, TNFSF13, TNFSF13B, TNNI3, TNR, TNXB, TP53, TP53INP1, TPP1, TPSAB1, TREM2, TSHB, TSLP, TSPAN1, TXNDC15, TYRO3, ULBP2, UMOD, UXS1, VAMP5, VAT1, VCAN, VEGFA, VEGFD, VMO1, VNN2, VSTM2L, VTCN1, VWA1, VWC2, VWF, WARS1, WASF1, WFDC12, WFDC2, WFIKKN1, WFIKKN2, WIF1, XCL1, XG, XPNPEP2, XRCC4, ZBTB17

Column: mmc2.xlsx-Proteome_Filbin-Unnamed_0
Genes (1453): AARSD1, ABHD14B, ABL1, ACAA1, ACAN, ACE2, ACOX1, ACP5, ACP6, ACTA2, ACTN4, ACVRL1, ACY1, ADA, ADA2, ADAM15, ADAM22, ADAM23, ADAM8, ADAMTS13, ADAMTS15, ADAMTS16, ADAMTS8, ADCYAP1R1, ADGRB3, ADGRE2, ADGRG1, ADGRG2, ADH4, ADM, AFP, AGER, AGR2, AGR3, AGRN, AGRP, AGXT, AHCY, AHSP, AIF1, AIFM1, AK1, AKR1B1, AKR1C4, AKT1S1, AKT3, ALCAM, ALDH1A1, ALDH3A1, ALPP, AMBN, AMBP, AMFR, AMIGO2, AMN, AMY2A, AMY2B, ANG, ANGPT1, ANGPT2, ANGPTL1, ANGPTL2, ANGPTL3, ANGPTL4, ANGPTL7, ANKRD54, ANPEP, ANXA10, ANXA11, ANXA3, ANXA4, ANXA5, AOC1, AOC3, APBB1IP, APEX1, APLP1, APOH, APOM, APP, APRT, AREG, ARG1, ARHGAP1, ARHGAP25, ARHGEF12, ARID4B, ARNT, ARSA, ARSB, ART3, ARTN, ASAH2, ASGR1, ATF2, ATG4A, ATOX1, ATP5IF1, ATP5PO, ATP6AP2, ATP6V1D, ATP6V1F, ATXN10, AXIN1, AXL, AZU1, B4GALT1, B4GAT1, BACH1, BAG3, BAG6, BAIAP2, BAMBI, BANK1, BAX, BCAM, BCAN, BCL2L11, BCR, BGN, BID, BIN2, BIRC2, BLMH, BLVRB, BMP4, BMP6, BOC, BPIFB1, BRK1, BSG, BST1, BST2, BTC, BTN2A1, BTN3A2, C19orf12, C1QA, C1QTNF1, C2, C2CD2L, C4BPB, CA1, CA11, CA12, CA13, CA14, CA2, CA3, CA4, CA5A, CA6, CA9, CALB1, CALB2, CALCA, CALCOCO1, CAMKK1, CANT1, CAPG, CARHSP1, CASP1, CASP10, CASP2, CASP3, CASP8, CBLIF, CBLN4, CC2D1A, CCDC80, CCL11, CCL13, CCL14, CCL15, CCL16, CCL17, CCL18, CCL19, CCL2, CCL20, CCL21, CCL22, CCL23, CCL24, CCL25, CCL26, CCL27, CCL28, CCL3, CCL4, CCL5, CCL7, CCL8, CCN1, CCN2, CCN3, CCN4, CCN5, CCS, CCT5, CD109, CD14, CD160, CD163, CD164, CD177, CD1C, CD200, CD200R1, CD207, CD209, CD22, CD244, CD27, CD274, CD276, CD28, CD2AP, CD300C, CD300E, CD300LF, CD300LG, CD302, CD33, CD34, CD38, CD4, CD40, CD40LG, CD46, CD48, CD5, CD55, CD58, CD59, CD6, CD63, CD69, CD70, CD74, CD79B, CD83, CD84, CD8A, CD93, CD99, CD99L2, CDC27, CDC37, CDCP1, CDH1, CDH15, CDH17, CDH2, CDH3, CDH5, CDH6, CDHR1, CDHR2, CDHR5, CDKN1A, CDKN2D, CDNF, CDON, CDSN, CEACAM1, CEACAM21, CEACAM3, CEACAM5, CEACAM8, CEBPB, CELA3A, CEP164, CEP20, CEP43, CEP85, CERT1, CES1, CES2, CES3, CETN2, CFC1, CGA, CGREF1, CHAC2, CHEK2, CHGB, CHI3L1, CHIT1, CHL1, CHMP1A, CHRDL1, CHRDL2, CIAPIN1, CKAP4, CLC, CLEC10A, CLEC11A, CLEC14A, CLEC1A, CLEC1B, CLEC4A, CLEC4C, CLEC4D, CLEC4G, CLEC5A, CLEC6A, CLEC7A, CLIP2, CLMP, CLPP, CLPS, CLSPN, CLSTN1, CLSTN2, CLTA, CLUL1, CNDP1, CNPY2, CNPY4, CNST, CNTN1, CNTN2, CNTN3, CNTN4, CNTN5, CNTNAP2, COL18A1, COL1A1, COL4A1, COL6A3, COL9A1, COLEC12, COMP, COMT, COPE, CORO1A, COX5B, CPA1, CPA2, CPB1, CPE, CPM, CPPED1, CPVL, CPXM1, CR2, CRACR2A, CRADD, CREG1, CRELD2, CRH, CRHBP, CRHR1, CRIM1, CRIP2, CRIPTO, CRISP2, CRKL, CRLF1, CRNN, CRTAC1, CRTAM, CRX, CSF1, CSF2RA, CSF3, CST3, CST5, CST6, CST7, CSTB, CTF1, CTRB1, CTRC, CTSB, CTSC, CTSD, CTSF, CTSH, CTSL, CTSO, CTSS, CTSV, CTSZ, CX3CL1, CXADR, CXCL1, CXCL10, CXCL11, CXCL12, CXCL13, CXCL14, CXCL16, CXCL17, CXCL3, CXCL5, CXCL6, CXCL8, CXCL9, DAB2, DAG1, DAPP1, DARS1, DBI, DBNL, DCBLD2, DCN, DCTN1, DCTN2, DCTN6, DCTPP1, DCXR, DDAH1, DDC, DDR1, DECR1, DFFA, DGKZ, DIABLO, DKK1, DKK3, DKK4, DKKL1, DLK1, DLL1, DNAJA2, DNAJB1, DNAJB8, DNER, DNMBP, DNPH1, DOK2, DPEP1, DPEP2, DPP10, DPP4, DPP6, DPP7, DPT, DPY30, DRAXIN, DRG2, DSC2, DSG2, DSG3, DSG4, DTX3, DUOX2, DUSP3, EBAG9, ECE1, EDA2R, EDAR, EDIL3, EFEMP1, EFNA1, EFNA4, EGF, EGFL7, EGFR, EGLN1, EIF4B, EIF4EBP1, EIF4G1, EIF5A, ELOA, ENAH, ENG, ENO1, ENO2, ENPP2, ENPP5, ENPP7, ENTPD2, ENTPD5, ENTPD6, EPCAM, EPHA1, EPHA10, EPHA2, EPHB4, EPHB6, EPHX2, EPO, EPS8L2, ERBB2, ERBB3, ERBB4, ERBIN, EREG, ERP44, ESAM, ESM1, EZR, F11R, F2R, F3, F7, F9, FABP1, FABP2, FABP4, FABP5, FABP6, FABP9, FADD, FAM3B, FAM3C, FAP, FAS, FASLG, FBP1, FCAR, FCER2, FCGR2A, FCGR2B, FCGR3B, FCN2, FCRL1, FCRL2, FCRL3, FCRL5, FCRL6, FCRLB, FEN1, FES, FETUB, FGF19, FGF2, FGF21, FGF23, FGF5, FGFBP1, FGFR2, FGR, FHIT, FIS1, FKBP1B, FKBP4, FKBP5, FKBP7, FLI1, FLRT2, FLT1, FLT3, FLT3LG, FLT4, FMNL1, FMR1, FOLR1, FOLR2, FOLR3, FOSB, FOXO1, FOXO3, FRZB, FST, FSTL3, FUCA1, FURIN, FUS, FUT8, FXN, FXYD5, FYB1, GAL, GALNT10, GALNT2, GALNT3, GALNT7, GAS6, GBP2, GBP4, GCG, GCNT1, GDF15, GDF2, GDNF, GFAP, GFER, GFOD2, GFRA1, GFRA2, GFRA3, GGA1, GGH, GGT1, GGT5, GH1, GH2, GHRHR, GHRL, GKN1, GLB1, GLO1, GLOD4, GLRX, GLT8D2, GMPR, GNE, GNLY, GOLM2, GOPC, GP1BA, GP2, GP6, GPA33, GPC1, GPC5, GPKOW, GPNMB, GPR37, GRAP2, GRK5, GRN, GRPEL1, GSAP, GSTA1, GSTA3, GSTP1, GUCA2A, GUSB, GYS1, GZMA, GZMB, GZMH, HAGH, HAO1, HARS1, HAVCR1, HAVCR2, HBEGF, HBQ1, HCLS1, HDGF, HEBP1, HEXIM1, HGF, HGS, HK2, HLA-DRA, HLA-E, HMBS, HMOX1, HMOX2, HNMT, HNRNPK, HPCAL1, HPGDS, HS3ST3B1, HS6ST1, HSD11B1, HSP90B1, HSPA1A, HSPB1, HSPB6, HSPG2, HTRA2, HYAL1, HYOU1, ICA1, ICAM1, ICAM2, ICAM3, ICAM4, ICAM5, ICOSLG, IDI2, IDS, IDUA, IFNG, IFNGR1, IFNGR2, IFNL1, IFNLR1, IGF1R, IGF2R, IGFBP1, IGFBP2, IGFBP3, IGFBP4, IGFBP6, IGFBP7, IGFBPL1, IGSF3, IGSF8, IKBKG, IKZF2, IL10, IL10RA, IL10RB, IL11, IL12B, IL12RB1, IL13, IL13RA1, IL15, IL15RA, IL16, IL17A, IL17C, IL17D, IL17F, IL17RA, IL17RB, IL18, IL18BP, IL18R1, IL18RAP, IL19, IL1A, IL1B, IL1R1, IL1R2, IL1RAP, IL1RN, IL2, IL20, IL20RA, IL22RA1, IL24, IL2RA, IL2RB, IL32, IL33, IL33R, IL34, IL36R, IL3RA, IL4, IL4R, IL5, IL5RA, IL6, IL6R, IL6ST, IL7, IL7R, ILKAP, IMPA1, ING1, INHBC, INPP1, INPPL1, IPCEF1, IQGAP2, IRAG2, IRAK1, IRAK4, ISLR2, ISM1, ITGA11, ITGA5, ITGA6, ITGAM, ITGAV, ITGB1, ITGB1BP1, ITGB1BP2, ITGB2, ITGB5, ITGB6, ITGB7, ITIH3, ITM2A, IVD, JAM2, JCHAIN, JUN, KAZALD1, KCNIP4, KDR, KEL, KIFBP, KIR2DL3, KIR3DL1, KIRREL2, KIT, KITLG, KLB, KLK1, KLK10, KLK11, KLK12, KLK13, KLK14, KLK4, KLK6, KLK8, KLRB1, KLRD1, KRT14, KRT18, KRT19, KRT5, KYAT1, KYNU, L1CAM, LACTB2, LAG3, LAIR1, LAIR2, LAMA4, LAMP2, LAMP3, LAP3, LAT, LAT2, LAYN, LBP, LBR, LCN2, LDLR, LEFTY2, LEP, LEPR, LGALS1, LGALS3, LGALS4, LGALS8, LGALS9, LGMN, LHB, LHPP, LIF, LIFR, LILRA2, LILRA5, LILRB1, LILRB2, LILRB4, LILRB5, LPCAT2, LPL, LPO, LRIG1, LRP1, LRP11, LRPAP1, LRRC25, LRRN1, LSM1, LSP1, LTA, LTA4H, LTBP2, LTBP3, LTBR, LTO1, LXN, LY6D, LY75, LY9, LY96, LYAR, LYN, LYPD1, LYPD3, LYPD8, MAD1L1, MAEA, MAGED1, MANF, MANSC1, MAP2K6, MAP3K5, MAP4K5, MAPK9, MAPT, MARCO, MASP1, MATN2, MATN3, MAVS, MAX, MB, MCAM, MCFD2, MDGA1, MDK, MED18, MEGF10, MEGF9, MEP1B, MEPE, MERTK, MESD, MET, METAP1, METAP1D, METAP2, MFAP3, MFAP5, MFGE8, MGLL, MGMT, MIA, MIF, MILR1, MITD1, MLN, MME, MMP1, MMP10, MMP12, MMP13, MMP3, MMP7, MMP8, MMP9, MNDA, MOG, MPHOSPH8, MPI, MPIG6B, MPO, MRPL46, MSLN, MSMB, MSR1, MSRA, MSTN, MTPN, MUC13, MUC16, MVK, MYO9B, MYOC, MZB1, MZT1, NAAA, NADK, NAMPT, NBL1, NBN, NCAM1, NCAM2, NCAN, NCF2, NCK2, NCLN, NCR1, NCS1, NDRG1, NDUFS6, NECTIN2, NECTIN4, NEFL, NELL1, NELL2, NFASC, NFATC1, NFATC3, NFKBIE, NGF, NID1, NID2, NINJ1, NME3, NMNAT1, NOMO1, NOS1, NOS3, NOTCH1, NOTCH3, NPDC1, NPM1, NPPB, NPPC, NPTN, NPTX1, NPTXR, NPY, NRCAM, NRP1, NRP2, NRTN, NSFL1C, NT5C3A, NT5E, NTF3, NTF4, NTRK2, NTRK3, NUB1, NUCB2, NUDC, NUDT2, NUDT5, NXPH1, OBP2B, ODAM, OGFR, OGN, OLR1, OMD, OMG, OPTC, OSCAR, OSM, OSMR, OXT, P4HB, PADI2, PADI4, PAEP, PAG1, PAK4, PAM, PAMR1, PAPPA, PARK7, PARP1, PBLD, PCDH1, PCDH17, PCOLCE, PCSK9, PDCD1, PDCD1LG2, PDCD5, PDCD6, PDGFA, PDGFB, PDGFC, PDGFRA, PDGFRB, PDLIM7, PDP1, PEAR1, PEBP1, PECAM1, PFDN2, PFKFB2, PGF, PGLYRP1, PHOSPHO1, PI3, PIGR, PIK3AP1, PIK3IP1, PILRA, PILRB, PKLR, PLA2G10, PLA2G15, PLA2G1B, PLA2G2A, PLA2G4A, PLA2G7, PLAT, PLAU, PLAUR, PLIN1, PLIN3, PLPBP, PLTP, PLXDC1, PLXNA4, PLXNB2, PLXNB3, PM20D1, PMVK, PNLIPRP2, PNPT1, PODXL, PODXL2, POLR2F, PON2, PON3, PPCDC, PPIB, PPM1A, PPME1, PPP1R12A, PPP1R2, PPP1R9B, PPP3R1, PPY, PQBP1, PRCP, PRDX1, PRDX3, PRDX5, PRDX6, PREB, PRELP, PRKAB1, PRKAR1A, PRKCQ, PRKRA, PRL, PROC, PROK1, PRSS2, PRSS27, PRSS8, PRTFDC1, PRTG, PRTN3, PSG1, PSIP1, PSMA1, PSMD9, PSME1, PSME2, PSMG3, PSPN, PSRC1, PTEN, PTGDS, PTH1R, PTK7, PTN, PTPN1, PTPN6, PTPRF, PTPRM, PTPRN2, PTPRS, PTS, PTX3, PVALB, PVR, PXN, QDPR, QPCT, RAB37, RAB6A, RAB6B, RABEPK, RABGAP1L, RAD23B, RANGAP1, RARRES1, RARRES2, RASA1, RASSF2, RBKS, RBP2, RBP5, RCOR1, REG1A, REG1B, REG3A, REG4, RELT, REN, RET, RETN, RGMA, RGMB, RGS8, RHOC, RIGI, RILP, RNASE3, RNASET2, RNF41, ROBO1, ROBO2, ROR1, RP2, RRM2, RRM2B, RSPO1, RSPO3, RTBDN, RTN4R, RUVBL1, RWDD1, S100A11, S100A12, S100A16, S100A4, S100P, SAMD9L, SCAMP3, SCARA5, SCARB1, SCARB2, SCARF1, SCARF2, SCG2, SCG3, SCGB1A1, SCGB3A2, SCGN, SCLY, SCP2, SCRN1, SDC1, SDC4, SELE, SELP, SELPLG, SEMA3F, SEMA4C, SEMA4D, SEMA7A, SEPTIN9, SERPINA11, SERPINA12, SERPINA9, SERPINB1, SERPINB5, SERPINB6, SERPINB8, SERPINB9, SERPINE1, SESTD1, SETMAR, SEZ6L, SEZ6L2, SF3B4, SFRP1, SFTPA1, SFTPA2, SFTPD, SH2B3, SH2D1A, SHMT1, SIAE, SIGLEC1, SIGLEC10, SIGLEC15, SIGLEC5, SIGLEC6, SIGLEC7, SIGLEC9, SIRPA, SIRPB1, SIRT2, SIRT5, SIT1, SKAP1, SKAP2, SLAMF1, SLAMF6, SLAMF7, SLAMF8, SLC16A1, SLC27A4, SLC39A14, SLC39A5, SLIT2, SLITRK2, SLITRK6, SMAD1, SMAD5, SMARCA2, SMOC1, SMOC2, SMPD1, SMPDL3A, SNAP23, SNAP29, SNCG, SNX9, SOD1, SOD2, SORCS2, SORD, SORT1, SOST, SPARC, SPARCL1, SPINK1, SPINK4, SPINK5, SPINK6, SPINT1, SPINT2, SPOCK1, SPON1, SPON2, SPP1, SPRY2, SRC, SRP14, SRPK2, SSB, SSC4D, SSC5D, ST3GAL1, ST6GAL1, STAMBP, STAT5B, STC1, STC2, STIP1, STK11, STK24, STK4, STX16, STX4, STX6, STX8, STXBP3, SUGT1, SULT1A1, SULT2A1, SUMF2, SUSD1, SUSD2, TACC3, TACSTD2, TAFA5, TANK, TARBP2, TBC1D17, TBC1D23, TBC1D5, TBCB, TBCC, TBL1X, TCL1A, TCL1B, TCN2, TDRKH, TEK, TFF1, TFF2, TFF3, TFPI, TFPI2, TFRC, TGFA, TGFB1, TGFBI, TGFBR2, TGFBR3, TGM2, THBD, THBS2, THBS4, THOP1, THPO, THY1, TIA1, TIE1, TIGAR, TIMD4, TIMP1, TIMP3, TIMP4, TINAGL1, TJAP1, TLR3, TMPRSS15, TMPRSS5, TMSB10, TNC, TNF, TNFAIP8, TNFRSF10A, TNFRSF10B, TNFRSF10C, TNFRSF11A, TNFRSF11B, TNFRSF12A, TNFRSF13B, TNFRSF13C, TNFRSF14, TNFRSF19, TNFRSF1A, TNFRSF1B, TNFRSF21, TNFRSF4, TNFRSF6B, TNFRSF8, TNFRSF9, TNFSF10, TNFSF11, TNFSF12, TNFSF13, TNFSF13B, TNFSF14, TNNI3, TNR, TNXB, TP53, TP53INP1, TPMT, TPP1, TPPP3, TPSAB1, TPT1, TRAF2, TREM2, TREML2, TRIAP1, TRIM21, TRIM5, TSHB, TSLP, TSPAN1, TST, TXLNA, TXNDC15, TXNDC5, TXNRD1, TYMP, TYRO3, UBAC1, ULBP2, UMOD, USO1, USP8, UXS1, VAMP5, VASH1, VASN, VAT1, VCAM1, VCAN, VEGFA, VEGFC, VEGFD, VIM, VMO1, VNN2, VPS37A, VPS53, VSIG4, VSIR, VSTM1, VSTM2L, VTA1, VTCN1, VWA1, VWC2, VWF, WARS1, WAS, WASF1, WASF3, WFDC12, WFDC2, WFIKKN1, WFIKKN2, WIF1, WNT9A, WWP2, XCL1, XG, XPNPEP2, XRCC4, YES1, YTHDF3, ZBTB16, ZBTB17
